Paper: PMC11743302
Source: Rummagene, which extracts columns of genes from supplementary tables. Genes are given as human symbols even where the study used another organism, and not in the table's order.

Column: main.nxml-Table_1-Gene_symbol
Genes (144): ACSL4 SCAMP3 GPC3 CFP ORM1 CFI C3 KLKB1 HNRNPAB CYP1A2 C4BPB HABP2 FGB TLR2 FCN3 LCAT SVEP1 HSPE1 APOE SERPINA3 VTN S100A11 APOM CHDH S100A6 ANXA2 GOT1 ITIH1 C5 ARPC4 HMGB1 PCK2 CPN2 ITGB1 SERPINA1 C2 BHMT CETP CLU C4A AGT CHAF1A GALNT10 CAT S100A4 CP MVP LGALS3BP PKM FGA GLRX AMBP PLG TARS2 VWF F9 APCS APOA1 CPB2 CD163 MBL2 A2M TGFB1 C6 SAA4 ITIH2 LDHA BCHE FABP1 C9 HSPG2 GALK1 CDK1 TKT APOH CNDP1 HSPD1 THBS2 CFHR2 MCM7 FGL2 C1R AZGP1 PKLR OTC KNG1 C1QBP UCHL3 F13B TTR A1BG AFP HPX MYH11 GFPT1 SERPINF2 NCR3LG1 ITGAL THBS1 C1QC SPARC CLTC FGG CA2 C4B FTCD RPL27 VCAN HP LUM C4BPA C1QB PSMA3 LGALS1 AHSG APOC3 FN1 SERPINC1 APOD FBXO2 MYADM SERPINA10 LBP UGT2B7 SERPIND1 SOD2 RAB1A TF CFL1 SERPINA5 PLIN2 NDRG1 C8A EPRS1 HBA1 MCAM ANGPTL6 ALCAM F7 MACF1 PPBP XRCC5 LMNA MPO
